Paper: PMC10682539
Source: Rummagene, which extracts columns of genes from supplementary tables. Genes are given as human symbols even where the study used another organism, and not in the table's order.

Column: main.nxml--No; main.nxml--Unnamed_0
Caption: be used to evaluate the accuracy of the algorithm, the findings are presented in **Table 4**  Comparison of GST-HBA with other algorithmsF1STDF2F3F4F5F6F7F8F9F10F11F12F13F14F15F16F17F18F19F20
Genes (11): F2, F5, F10, F3, F7, MAMLD1, F8, F9, F11, F12, ATP5PF
